Paper: PMC5436446
Gene lists read by software from the paper's tables and supplementary files (Rummagene). Names were converted to human gene symbols, whatever the organism studied; row order is not kept.

Column: 12864_2017_3758_MOESM2_ESM.docx-0-Gene
Caption: or PrimerBank [36] with an annealing temperature of 55 °C where possible (Additional file **2**)  List of primer sequences used in the study. Table S2. Details of antibodies utilized for immunofluorescence. (DOCX 13 kb)
Genes (12): AQP1, BDNF, CDH23, CHI3L1, F5, FGF9, HEY1, KCNAB1, MGP, MYOC, SELE, SPP1

Column: 12864_2017_3758_MOESM2_ESM.docx-1-Protein
Genes (6): CDH23, F5, FGF9, HEY1, KCNAB1, SPP1

Column: 12864_2017_3758_MOESM1_ESM.xlsx-TM_vs_Cornea-Symbol
Caption: and converted into expression profile by GenomeStudio (Illumina), and further analyzed with GeneSpring GX v**1**  Data on the differential gene lists TM vs TM-MSC, TM vs cornea and TM vs sclera. (XLSX 721 kb)
Genes (44): APRT, ARL6IP4, ARNT2, ASIP, BAMBI, BCL11B, BDNF, CACNB3, CALB2, CD1D, CDH2, CDH23, CLCN6, F5, FAIM2, FGF9, GPHA2, GPSM2, HAVCR2, HEY1, HLF, ITPA, KCNAB1, KCNIP4, KCNN2, KIF5C, KNDC1, LOXL3, LRRC3B, NEB, NR2F1, NRP1, RAPGEF1, SLC16A10, SLC7A2, SMOC2, SORCS1, SPP1, SV2A, SYTL4, TMEM178A, TMEM59L, ZBTB46, ZCCHC12

Column: 12864_2017_3758_MOESM1_ESM.xlsx-TM_vs_Sclera-Symbol
Genes (151): AACS, ABTB3, ACADVL, ADGRV1, AMACR, AMOT, ANGPTL5, ANTXR1, APCDD1, ASIC2, BCL11B, BDNF, BEND6, C11orf24, C1QTNF7, CADPS2, CALB2, CAMTA1, CBX1, CD1D, CD320, CDH2, CDH23, CEMIP, CFH, CHD5, CHST15, CMTM3, CMTM8, COL4A6, COL7A1, CSDE1, CTSF, CXCL12, CYP4X1, DCN, DHRS12, DPT, DTNA, EYA2, F5, FAIM2, FGF9, FOXD1, FRAS1, FRMD7, GAS6, GJA9, GMPPB, GPX3, GSN, GUCA1A, HEY1, HILPDA, HTRA1, IGF2BP2, IGFBP4, INPP5J, ITIH3, ITM2C, ITPA, ITPR1, KAZALD1, KCNAB1, KCNIP4, KDELR3, KLHL5, LAMB1, LAMC3, LGI1, LILRB5, LOXL3, MFAP4, MMP27, MRPL28, MSX1, MYCBP, MYO1D, MYOC, MYOZ1, NAAA, NAV1, NCAM1, NEB, NEK6, NINJ2, NMUR2, NOL10, OAF, ODAD2, OLFM1, PAFAH1B3, PCDH7, PCOLCE2, PDGFRL, PFKP, PLAC9, PLCD4, PLEKHS1, PLPP7, PPFIA4, PRC1, PRDX4, PROS1, RAB5C, RABAC1, RAMP1, RAPGEF1, RCN3, RIMBP2, RSPO4, SAA1, SALL2, SCGB3A2, SEC62, SERPINA5, SERPINE2, SLC16A10, SLC47A1, SLC4A3, SLC7A2, SMPX, SMYD3, SNAP91, SNORC, SORBS1, SORCS1, SPP1, SPRYD7, SSR4, STMN2, SYTL4, TBX2, TIAM1, TIMP2, TJP1, TMED3, TMEM178A, TMEM204, TNIP3, TPSAB1, TRAF3IP2, TRIM9, TSPAN32, UBE2J2, UNC13C, USP11, VCAM1, XG, ZBTB46, ZDHHC14
